Gene lists read by software from the paper's tables and supplementary files (Rummagene). Names were converted to human gene symbols, whatever the organism studied; row order is not kept.

Genes (12): C4BPA, CXCL1, CXCL8, GAPDH, HAND2, HPRT1, IFNG, IL15, MMP10, TNC, VEGFB, YWHAZ
Column: jcm-13-06184.nxml-Table_2-Gene

Paper: PMC11508821
